Paper: PMC7333047
Gene lists read by software from the paper's tables and supplementary files (Rummagene). Names were converted to human gene symbols, whatever the organism studied; row order is not kept.

Column: BMRI2020-8583540.nxml--Formulation_number; BMRI2020-8583540.nxml--Formulation; BMRI2020-8583540.nxml--Unnamed_0
Caption: the best fit to the Korsmeyer-Peppas release model compared to other models shown in **Table 4**  In vitro release kinetic parameters(R2)F1F2F3F4F5F6F7
Genes (5): F5 ATP5PF F3 F7 F2
